Source: Rummagene, which extracts columns of genes from supplementary tables. Genes are given as human symbols even where the study used another organism, and not in the table's order.

Genes (29): APOA1, APOC1, B4GALT4, BAZ1B, CLPTM1, CXCL12, FAM174A, FOLH1, HAVCR1, LDLR, LPL, MACO1, MAU2, MLXIPL, MYBPHL, NCAN, PAFAH1B1, POP4, PSRC1, SEZ6L, SIK3, SMAD3, SORT1, TBL2, TM6SF2, TOMM40, TSSK6, WDR12, YJEFN3
Column: pgen.1003338.s015.xls-Table_S8-Table_S8_Results_of_candidate_gene_overexpression_on_cellular_FC_levels
Caption: total LDL-signal and/or cellular FC-levels were selected for further analyses (Tables S3, S6, S7, **S8**)  Results of candidate gene overexpression on cellular FC levels. For 29 genes where knockdown with ≥1 siRNA increased or reduced free cholesterol (FC) levels, consequences upon overexpression of a representative cDNA (carboxy-terminally linked to EGFP) on FC were analyzed (see Materials and Methods). Filipin staining was performed 24 h upon cDNA-transfection and fraction of GFP-positive cells ± SEM was determined. Ratios of FC in GFP-positive relative to non-expressing cells (within the identical dish) and ratios of FC in GFP-positive relative to mock-transfected cells are given as means ± SEM (n = 3–4 experiments). Effects were considered as significant (increase, red; decrease, blue) when a two-tailed Student's t-test resulted in p-values <0.01 in 2 (*) or 3–4 (***) experimental replicas.(XLS)  Click here for additional data file

Genes (56): APOA1, APOA4, APOB, APOC1, APOE, B4GALT4, BAZ1B, BCL7B, C12orf43, CBLC, CETP, CLPTM1, CXCL12, F5, FAM174A, FOLH1, FZD9, GALNT2, GATAD2A, HAVCR1, HMGCR, HNF1A, LDLR, LDLRAP1, LPL, MACO1, MADD, MAU2, MLXIPL, MRPS6, MTHFD1L, MTMR9, MYBPHL, NCAN, NPC1, NR1H3, OASL, OR4A47, PAFAH1B1, PBX4, POP4, PSRC1, SELP, SEZ6L, SIK3, SLC22A3, SMAD3, SORT1, SUGP1, TBL2, TM6SF2, TOMM40, TSSK6, VSTM2B, WDR12, YJEFN3
Column: pgen.1003338.s014.xls-Table_S7-Table_S7_Results_of_secondary_assays_for_the_respective_siRNAs
Caption: on total LDL-signal and/or cellular FC-levels were selected for further analyses (Tables S3, S6, **S7**)  Results of secondary assays for the respective siRNAs. Results for all siRNAs followed up in secondary assays. For GWAS1/2 siRNA-screening deviation of total cellular intensities is given (for other parameters see Table S4). LDLR mRNA and protein levels are gven as fold-change relative to control siRNA (for full results see Figures S4, S5 and Table S6). For localization and functional analysis of GFP-cDNAs, enzymatic determination of cellular cholesterol, FC quantification from HuH7 cells and definition of statistical thresholds, see Materials and Methods. Red, increase; blue, decrease. * p<0.01, ** p<0.001, *** p<0.0001.(XLS)  Click here for additional data file

Genes (133): AAGAB, ABCA1, ABCG5, ABCG8, ACAA2, AIDA, ANGPTL3, ANGPTL4, APOA1, APOA4, APOA5, APOB, APOC1, APOC3, APOC4, APOE, AR, ATG4C, ATP13A1, B3GALT4, B4GALT4, BAZ1B, BCAM, BCL3, BCL7B, BUD13, BUD23, C12orf43, CARF, CBLC, CDH13, CDKN2A, CDKN2B, CEACAM16, CELSR2, CETP, CIDEA, CILP2, CLPTM1, CR1L, CTCF, CXCL12, DNAH11, DNAJC30, DOCK7, F5, FADS1, FADS2, FADS3, FAM174A, FOLH1, FZD9, GALNT2, GATAD2A, GCKR, GMIP, GRIN3A, HAPLN4, HAVCR1, HMGCR, HNF1A, HNF4A, ICA1L, KANK2, KCNE2, LCAT, LDLR, LDLRAP1, LIPC, LIPG, LPA, LPAR2, LPL, MACO1, MADD, MAFB, MAU2, METTL16, MIA3, MLXIPL, MMAB, MRAS, MRPS6, MTAP, MTHFD1L, MTMR9, MVK, MYBPHL, NCAN, NDUFA13, NECTIN2, NPC1, NR1H3, OASL, OR4A47, PAFAH1B1, PBX4, PCSK9, PHACTR1, PLG, PLTP, POP4, PPP3R2, PSRC1, RELB, RHCE, SELP, SEZ6L, SIK3, SLC22A3, SLC5A3, SMAD3, SMARCA4, SORT1, SPC24, ST8SIA4, SUGP1, TBL2, TIMD4, TM6SF2, TOMM40, TRIB1, TSSK6, TTC39B, UPK1B, VPS37D, VSTM2B, WDR12, XKR6, YJEFN3, ZNF101, ZNF14, ZPR1
Column: pgen.1003338.s011.xls-Table_S4-Table_S4_Results_from_GWAS_RNAi_screen
Caption: profiled with 3–5 independent siRNAs, resulting in a total of 534 gene-specific siRNAs tested (**Table S4**)  Results from GWAS RNAi screen. Each gene was targeted by 3–5 different siRNAs which are shown with siRNA ID (Applied Biosystems), sequence and number of targeted out of total protein coding transcripts. SiRNAs targeting untranslated gene regions (UTR) are indicated. For mapping of siRNA sequences to the reference genome, see Materials and Methods. Italics, siRNAs that did not show perfect mapping with reference sequence (asterisks give explanations). Quantiative data for indicated parameters are given as deviation units (see Materials and Methods). SiRNAs with mean total cellular signal intesities (“total”) below or above thresholds (LDL GWAS1 [−0.50, 0.81], LDL GWAS2 [−0.55, 1.02], FC GWAS1 [−1.11, 1.70], FC GWAS2 [−1.06, 1.05]) are highligthed in blue (decrease) or red (increase).(XLS)  Click here for additional data file

Genes (133): AAGAB, ABCA1, ABCG5, ABCG8, ACAA2, AIDA, ANGPTL3, ANGPTL4, APOA1, APOA4, APOA5, APOB, APOC1, APOC3, APOE, AR, ATG4C, ATP13A1, B3GALT4, B4GALT4, BAZ1B, BCAM, BCL3, BCL7B, BUD13, BUD23, C12orf43, CARF, CBLC, CDH13, CDKN2A, CDKN2B, CEACAM16, CELSR2, CETP, CIDEA, CILP2, CLPTM1, CR1L, CTCF, CXCL12, DNAH11, DNAJC30, DOCK7, F5, FADS1, FADS2, FADS3, FAM174A, FOLH1, FZD9, GALNT2, GATAD2A, GCKR, GMIP, GRIN3A, HAPLN4, HAVCR1, HMGCR, HNF1A, HNF4A, ICA1L, KANK2, KCNE2, LCAT, LDLR, LDLRAP1, LIPC, LIPG, LPA, LPAR2, LPL, MACO1, MADD, MAFB, MAU2, METTL16, MIA3, MLXIPL, MMAB, MRAS, MRPS6, MTAP, MTHFD1L, MTMR9, MVK, MYBPHL, NCAN, NDUFA13, NECTIN2, NPC1, NR1H3, OASL, OR4A47, PAFAH1B1, PBX4, PCSK9, PHACTR1, PLG, PLTP, POP4, PPP3R2, PSRC1, RELB, RHCE, SARS1, SELP, SEZ6L, SIK3, SLC22A3, SLC5A3, SMAD3, SMARCA4, SORT1, SPC24, ST8SIA4, SUGP1, TBL2, TIMD4, TM6SF2, TOMM40, TRIB1, TSSK6, TTC39B, UPK1B, VPS37D, VSTM2B, WDR12, XKR6, YJEFN3, ZNF101, ZNF14, ZPR1
Column: pgen.1003338.s011.xls-Table_S4-Unnamed_1

Genes (36): APOA1, B4GALT4, BAZ1B, BCL7B, C12orf43, CETP, CXCL12, FAM174A, FOLH1, FZD9, GALNT2, GATAD2A, HMGCR, HNF1A, LDLR, LDLRAP1, LPL, MACO1, MAU2, MLXIPL, MRPS6, MTHFD1L, NR1H3, OASL, PAFAH1B1, POP4, SELP, SEZ6L, SIK3, SMAD3, SORT1, TBL2, TM6SF2, TSSK6, WDR12, YJEFN3
Column: pgen.1003338.s013.xls-Table_S6-Table_S6_Regulation_of_LDLR_upon_knockdown_of_35_different_genes; pgen.1003338.s013.xls-Table_S6-Unnamed_1; pgen.1003338.s013.xls-Table_S6-Unnamed_2
Caption: effectors on total LDL-signal and/or cellular FC-levels were selected for further analyses (Tables S3, **S6**)  Regulation of LDLR upon knockdown of 35 different genes. Effects >2 standard deviations of untreated and mock (mRNA) or untreated and control siRNA (protein) treated cells are depicted in bold. * p<0.01, ** p<0.001, *** p<0.0001.(XLS)  Click here for additional data file

Genes (88): ABCA1, ABCG5, ABCG8, ACP2, ANGPTL4, APOA5, APOB, APOC1, APOE, AR, B4GALT4, BAZ1B, BCAM, BCL3, BUD13, CDH13, CDKN2B, CELSR2, CETP, CIDEA, CILP2, CLPTM1, COL11A2, CR1L, CXCL12, DNAH11, DOCK7, DPEP2, DPEP3, FADS1, FADS2, FAM174A, GALNT2, GCKR, GFOD2, GRIN3A, HERPUD1, HMGCR, HNF1A, HNF4A, KCTD10, LDLR, LIPC, LIPG, LPA, LPL, MACO1, MAFB, METTL16, MIA3, MLXIPL, MMAB, MRAS, MRPS6, MTHFD1L, MYO1H, MYRF, NECTIN2, NLRC5, NR1H3, NUTF2, OR4A47, PCIF1, PCSK9, PHACTR1, POP4, PSKH1, PSRC1, RAB11B, RBKS, SELP, SEZ6L, SIK3, SLC12A3, SLC22A3, SMAD3, SMARCA4, SUGP1, TBL2, TIMD4, TMEM258, TOMM40, TRIB1, TTC39B, WDR12, XKR6, ZNF101, ZPR1
Column: pgen.1003338.s009.xls-Table_S2-Unnamed_3
Caption: The 18 remaining loci were represented by candidate genes close to the lead SNPs (**Table S2**)  Selection of genes based on SNPs from lipid GWAS. Loci and lead-SNPs used to select genes for RNAi screens. GWAS in italics appeared after start of the study. For 38 of the 56 loci all protein-coding genes within ±50 kb of the respective lead SNPs were analyzed (locus in bold). The 18 remaining loci were represented by candidate genes close to the lead SNPs.(XLS)  Click here for additional data file

Genes (132): AAGAB, ABCA1, ABCG5, ABCG8, ACAA2, AIDA, ANGPTL3, ANGPTL4, APOA1, APOA4, APOA5, APOB, APOC1, APOC3, APOC4, APOE, AR, ATG4C, ATP13A1, B3GALT4, B4GALT4, BAZ1B, BCAM, BCL3, BCL7B, BUD13, BUD23, C12orf43, CARF, CBLC, CDH13, CDKN2A, CDKN2B, CEACAM16, CELSR2, CETP, CIDEA, CILP2, CLPTM1, CR1L, CTCF, CXCL12, DNAH11, DNAJC30, DOCK7, F5, FADS1, FADS2, FADS3, FAM174A, FOLH1, FZD9, GALNT2, GATAD2A, GCKR, GMIP, GRIN3A, HAPLN4, HAVCR1, HMGCR, HNF1A, HNF4A, ICA1L, KANK2, KCNE2, LCAT, LDLR, LDLRAP1, LIPC, LIPG, LPA, LPAR2, LPL, MACO1, MADD, MAFB, MAU2, METTL16, MIA3, MLXIPL, MMAB, MRAS, MRPS6, MTAP, MTHFD1L, MTMR9, MVK, MYBPHL, NCAN, NDUFA13, NECTIN2, NR1H3, OASL, OR4A47, PAFAH1B1, PBX4, PCSK9, PHACTR1, PLG, PLTP, POP4, PPP3R2, PSRC1, RELB, RHCE, SELP, SEZ6L, SIK3, SLC22A3, SLC5A3, SMAD3, SMARCA4, SORT1, SPC24, ST8SIA4, SUGP1, TBL2, TIMD4, TM6SF2, TOMM40, TRIB1, TSSK6, TTC39B, UPK1B, VPS37D, VSTM2B, WDR12, XKR6, YJEFN3, ZNF101, ZNF14, ZPR1
Column: pgen.1003338.s010.xls-Table_S3-Unnamed_1
Caption: out of which 93 genes had not previously been functionally linked to lipid metabolism (**Table S3**)  Genes analyzed in RNAi screens and a priori knowledge on molecular function. Comprehensive GWAS gene set analyzed in this study, listed according to HGNC Symbol and Ensembl Gene ID. It has been looked up whether the genes have been previously linked to lipid metabolism using GO annotation (search terms: cellular lipid metabolism, cellular response to cholesterol, cholesterol*, lipid*, lipoprotein*, triglyceride*, high-density*, low-density*, very-low-density*), whether they have been linked to a monogenic lipid disorder [17], or whether they scored as hits in the indicated previous genome-wide RNAi screens [32], [45], [49]. Gene functions were adapted from www.genecards.org.(XLS)  Click here for additional data file

Genes (131): AAGAB, ABCA1, ABCG5, ABCG8, ACAA2, AIDA, ANGPTL3, ANGPTL4, APOA1, APOA4, APOA5, APOB, APOC1, APOC3, APOE, AR, ATG4C, ATP13A1, B4GALT4, BAZ1B, BCAM, BCL3, BCL7B, BUD13, BUD23, C12orf43, CARF, CBLC, CDH13, CDKN2A, CDKN2B, CEACAM16, CELSR2, CETP, CIDEA, CILP2, CLPTM1, CR1L, CTCF, CXCL12, DNAH11, DNAJC30, DOCK7, F5, FADS1, FADS2, FADS3, FAM174A, FOLH1, FZD9, GALNT2, GATAD2A, GCKR, GMIP, GRIN3A, HAPLN4, HAVCR1, HMGCR, HNF1A, HNF4A, ICA1L, KANK2, KCNE2, LCAT, LDLR, LDLRAP1, LIPC, LIPG, LPA, LPAR2, LPL, MACO1, MADD, MAFB, MAU2, METTL16, MIA3, MLXIPL, MMAB, MRAS, MRPS6, MTAP, MTHFD1L, MTMR9, MVK, MYBPHL, NCAN, NDUFA13, NECTIN2, NR1H3, OASL, OR4A47, PAFAH1B1, PBX4, PCSK9, PHACTR1, PLG, PLTP, POP4, PPP3R2, PSRC1, RELB, RHCE, SARS1, SELP, SEZ6L, SIK3, SLC22A3, SLC5A3, SMAD3, SMARCA4, SORT1, SPC24, ST8SIA4, SUGP1, TBL2, TIMD4, TM6SF2, TOMM40, TRIB1, TSSK6, TTC39B, UPK1B, VPS37D, VSTM2B, WDR12, XKR6, YJEFN3, ZNF101, ZNF14, ZPR1
Column: pgen.1003338.s010.xls-Table_S3-Unnamed_2

Paper: PMC3585126
